Paper: PMC10185819
Gene lists read by software from the paper's tables and supplementary files (Rummagene). Names were converted to human gene symbols, whatever the organism studied; row order is not kept.

Column: fonc-13-1144184.nxml--Target
Caption: shown to have anti-proliferative effects. A summary of these inhibitors can be found in **Table 5**  The effect of select histone methyltransferase and histone demethylase inhibitors in GBM pathophysiologyKDM1AKDM class/KDM2BKDM4CKDM class/KDM5AKDM6BKDMs 2-7EZH2EHMT2SUV39H1PRMT3PRMT5PRMT6
Genes (9): EHMT2, KDM4C, EZH2, PRMT3, PRMT5, KDM1A, KDM6B, PRMT6, SUV39H1
